Source: Rummagene, which extracts columns of genes from supplementary tables. Genes are given as human symbols even where the study used another organism, and not in the table's order.

Genes (28): HDC, MS4A2, ADCYAP1, TPSAB1, SLC18A2, PRG2, HPGD, CEACAM8, KIT, NR0B1, MPO, CTSG, TAL1, ELANE, TPSB2, PPM1H, CPA3, SCG2, CALB2, MAOB, VWA5A, MLPH, SIGLEC6, PTGS1, CMA1, ABCC4, GATA2, SLC24A3
Column: Table1.DOCX-0-Gene_name
Caption: Click here for additional data file

Genes (103): CX3CL1, S1PR1, AQP9, TRPC4AP, RASGRP3, AKT3, TEK, PLXNB3, SORT1, HDAC1, PGF, JAG2, INSR, PLXNA4, BMP6, THRA, APLNR, TNFRSF4, FGF1, ADIPOQ, PTHLH, CYSLTR1, PTK2, GDF7, SEMA3F, LIF, NFATC4, ACVRL1, RARB, HSPA1L, RBP7, STING1, PDGFRL, IL17RD, TGFBR3, BMP5, ESR2, BMP4, PLXNA2, RAET1E, SEMA3G, MAPT, VEGFC, LBP, PDGFD, CTSG, MAPK3, IL4R, CLEC11A, RAC3, ARRB1, PTH, NMBR, TGFB1, CMA1, SOCS3, ROBO2, ENG, CALCRL, FLT1, IL20RB, PLTP, FYN, FLT4, EDN1, VIPR1, KDR, PDGFB, LPA, ESM1, TGFBR2, PNOC, CMTM8, NR2F1, AGTR1, PF4V1, SEMA3B, NMB, PDIA2, EDNRB, GDF6, BMP8A, SSTR5, MCHR1, PDGFRA, PIK3R3, NRP1, GDF5, TGFB3, TPM2, GNAI1, CBL, JAG1, A2M, CSPG5, FCGRT, TCF7L2, ARTN, RXRA, TACR1, TIE1, PSMD14, APOD
Column: Table1.DOCX-1-id
Caption: Click here for additional data file

Genes (46): MAPK3, FLT1, FCGRT, PDGFRL, TGFBR3, TCF7L2, CALCRL, GDF6, RASGRP3, CX3CL1, APLNR, HSPA1L, A2M, PDGFB, NRP1, PTH, INSR, RARB, TRPC4AP, GDF5, PLXNA2, S1PR1, THRA, PIK3R3, JAG1, CSPG5, PLXNB3, ARRB1, LIF, AKT3, PLTP, PTK2, MAPT, EDNRB, IL20RB, KDR, SEMA3G, SOCS3, IL17RD, TGFBR2, PDIA2, ACVRL1, TEK, PSMD14, AGTR1, PDGFD
Column: Table1.DOCX-2-id
Caption: Click here for additional data file

Genes (8): SOCS3, TRPC4AP, PTH, FCGRT, PDIA2, IL17RD, GDF5, TEK
Column: fmolb-08-719982.nxml--Gene
Caption: eight genes for the construction of a clinical prognostic model of mast cell-related genes (**Table 2**)  Multivariate Cox regression analysis of genes related to mast cells used to construct the modelTRPC4APTEKIL17RDPTHPDIA2SOCS3FCGRTGDF5

Paper: PMC8503328
